Paper: PMC12190655
Source: Rummagene, which extracts columns of genes from supplementary tables. Genes are given as human symbols even where the study used another organism, and not in the table's order.

Column: peerj-cs-11-2829-s001.xlsx-Sheet1-feature_name
Genes (14): LAMB2, IL2RG, BCL2L1, SPI1, CTNNA1, GNA11, CCND1, GNB1, PLCB2, ERBB2, CTBP2, PTK2, LPAR6, EGFR
